Paper: PMC8102818
Source: Rummagene, which extracts columns of genes from supplementary tables. Genes are given as human symbols even where the study used another organism, and not in the table's order.

Column: fimmu-12-658922.nxml--TAAbs
Caption: (N = 72) and stages III and IV as late LC (N = 141) (**Table 3**)  The diagnostic performance of DT 5.0 model and the seven TAAbs in early and late stage LCEarly stage (I + II; N = 72)TP53NPM1GNA11HIST1H3BFGFR2TSC1PIK3CADT C5.0Late stage (III + IV; N = 141)
Genes (7): GNA11 TP53 H3C2 TSC1 NPM1 FGFR2 PIK3CA

Column: Data_Sheet_1.DOCX-0-Name
Caption: process of serum specimen preparation and the inclusion criteria of subjects were presented in **Supplementary Texts 1,2**  Click here for additional data file
Genes (37): ALK GATA1 CDC73 BRCA1 PHF6 FGFR2 EZH2 ASXL1 SMARCA4 TSHR GNA11 H3C2 MED12 TSC1 RB1 SKP2 ATM GNAS PDGFRA MYCN H3-3A PTEN PBRM1 TP53 RNF43 JAK2 TET2 DNMT3A CSF1R SRSF2 MAP2K4 KRAS PIK3CA NPM1 CDH1 JAK3 SETBP1

Column: Data_Sheet_1.DOCX-1-Gene
Caption: process of serum specimen preparation and the inclusion criteria of subjects were presented in **Supplementary Texts 1,2**  Click here for additional data file
Genes (10): GNA11 TSC1 H3C2 PIK3CA PBRM1 JAK2 TP53 SRSF2 FGFR2 NPM1

Column: Data_Sheet_1.DOCX-2-TAAbs
Caption: process of serum specimen preparation and the inclusion criteria of subjects were presented in **Supplementary Texts 1,2**  Click here for additional data file
Genes (8): TSC1 NPM1 FGFR2 H3C2 TP53 GNA11 SRSF2 PIK3CA
